Paper: PMC9068318
Gene lists read by software from the paper's tables and supplementary files (Rummagene). Names were converted to human gene symbols, whatever the organism studied; row order is not kept.

Column: CIN2022-8400106.nxml--Symbol; CIN2022-8400106.nxml--Ensembl_ID
Caption: CytoNca and CytoHubba, respectively, and all edges were discriminated according to the connection score (**Table 4**)  Top 10 genes in the network sorted by degreeENSG00000221983ENSG00000141510ENSG00000142534ENSG00000137154ENSG00000110700ENSG00000170889ENSG00000105193ENSG00000204628ENSG00000083845ENSG00000145425
Genes (10): RPS16, RPS5, RPS9, RPS3A, TP53, RPS6, UBA52, RPS11, RPS13, RACK1
